Gene lists read by software from the paper's tables and supplementary files (Rummagene). Names were converted to human gene symbols, whatever the organism studied; row order is not kept.

Genes (48): ADAP1, ALDH3A1, AQP9, ASGR2, ATP6V1B1, B3GLCT, CCDC86, CCRL2, CKB, CLCC1, CLDN2, CXCL10, CXCL9, CYTH2, DMBX1, DNM1, E2F5, FMO3, FTL, HSD11B1, IFITM1, IL15, IRF9, KCNJ15, KLF5, MBP, NECTIN1, NECTIN2, NLRC5, NOXO1, PMAIP1, PTGS2, PUS7, PWWP2B, RELL2, RICTOR, SERPINA1, SERPINA5, SERPINE1, SERPINF2, SLC45A4, SLC6A6, SLCO4A1, SRPX2, SULT2A1, TMEM97, TNNI2, XPOT
Column: 170289.f1.pdf-588-TMPRSS3

Genes (47): ABLIM3, AGRN, AGXT, AHR, APOC2, ASGR1, ATP10B, BTG1, C3, C5, C6, C8A, CDHR5, COL1A2, CP, CPB2, CTSE, CXCL1, DACH1, DSC3, ELL3, FCN3, GATA2, HKDC1, HMMR, HPD, IL22RA1, LRG1, MMP10, PAK1, PCED1B, PIK3R5, PLEKHA7, PLEKHG1, PLK2, PTK2, PYGB, RBP4, RHBDL2, SAA4, SEMA4B, SLC13A5, SLC28A3, SLCO1B3, TINAG, WNT10A, ZHX1
Column: 170289.f1.pdf-589-TYMP

Genes (49): APCS, APOC1, ARSJ, C4BPA, CEACAM1, CLDN1, CXCL2, CXCL3, CYP2C8, DDC, DDX60, DHRS9, DSG3, DTX4, ETV4, ETV7, FAM3D, GAB1, GJB6, GSE1, HAMP, HRG, IFI27, IL1A, ITIH1, KNG1, KRT23, KRTCAP3, LBP, LGALS9, LGALS9C, MAP3K20, MMRN2, PLG, PLXNA2, PON3, PXDC1, RAB7B, SERPINC1, SGK1, SLC16A4, TCN1, TESC, TMC4, TMPRSS4, TRIM29, TTR, UPK3A, VEGFA
Column: 170289.f1.pdf-590-LRRC31

Genes (47): AHSG, ALB, AMBP, ANXA13, APOA1, APOA2, APOB, APOC3, AZGP1, CMBL, CRIP2, CRP, CTSH, CYP2E1, CYP3A5, DPP4, F2, FAM13A, FGA, FGB, FGFR3, FGG, FGL1, GC, GPR37, HNMT, HP, HPX, IFI6, LGR4, MMP1, MVP, NUDC, ORM1, ORM2, PLEKHA6, POF1B, PROS1, RASSF6, RNF135, SAMD9, SLC44A4, TF, TUSC1, VTN, ZNF264, ZNF655
Column: 170289.f1.pdf-591-SERPINA3

Genes (45): AKR1C3, AQP3, BUB1, CCDC86, CDC6, CLRN3, COMT, CRACDL, CSPP1, DAPK1, DARS2, DCAF13, DLGAP4, E2F5, ENC1, EXOSC8, FANCI, GASK1B, GPX2, HMMR, KIF20A, LGR5, LYZ, MAPK10, MCM8, MEF2C, MORC4, MUC20, NOC2L, OAS1, PDE4D, PTPRR, RAB25, RASEF, RELL2, RPL35A, SAMD5, SEMA3C, SKA3, SLC7A6, SRSF3, TMED3, TSPAN8, UBE2V1, XPOT
Column: 170289.f1.pdf-592-LOC10012851

Genes (46): ABHD6, AFG2A, AHNAK2, ANKRD29, AQP3, BMPR1B, COMMD3, CRYAB, CYBRD1, E2F5, ELF1, ELF3, ENPP5, EPHB3, FAM43A, FBXO8, HSPA1A, KITLG, KLK10, KRT80, LIMS1, MAP2K5, MTHFD1L, MTMR11, MUC20, MUC5AC, MYLK, NAV3, PDCD2, PDK1, PHLDA1, PLK2, PTGR1, REPS1, RORA, SATB2, SERPINA1, SLC35D1, STX7, TCF7, TM4SF1, TMEM61, TNS1, TPPP, TRPC1, ZMIZ1
Column: 170289.f1.pdf-593-GPR125

Genes (43): ALDH3B2, ANKUB1, APOC1, BCHE, CDH2, CDH4, CELF4, CLU, CRABP2, DCDC2, FAM20A, FCGR2A, GALNT14, GBA1, GH1, HGFAC, HYDIN, KCNC3, KCNK15, KCNMB1, KCNN3, KHDC1L, L1CAM, LCN15, LONRF2, MGARP, MMP23B, MROH2A, MTTP, MYOZ2, NOS1, PKLR, PLG, PROC, RNF144B, RUNX2, SLC34A2, SOX1, SPP1, TKTL1, TMOD1, TRIM55, WT1
Column: 170289.f1.pdf-594-TM4SF4

Genes (43): ABCB4, ANO4, ANOS1, BRSK2, C3, CCDC74B, CCDC8, CCND3, CILP, CLIP3, COL26A1, COL2A1, DNAI2, DPEP2, DRC11, FAM216B, FBXO17, FGF20, HABP2, KCNE1, MAF, MAGEA12, MALRD1, PDGFRL, PFKFB1, PIK3R4, PIPOX, PRSS54, RBP4, RIMS1, RIMS2, RPS6KA6, SIPA1L3, SLC14A1, SLC1A3, SLC22A2, SLC66A3, SNAP25, TCEAL2, TMEM132B, VGLL1, VXN, WDR86
Column: 170289.f1.pdf-595-AGXT2

Genes (43): APOE, BGN, C4A, CBLC, CBLN1, CDK15, CES4A, CFC1, CPEB1, DPT, FAM124A, GLRA2, GPM6B, GRIK2, GTPBP1, GTSF1L, KANK1, KIAA1755, LMOD1, MAP2, MTMR7, MTUS2, NLGN4Y, NRK, NTNG2, OR2B3, PATE1, PDE7B, PDLIM3, PDZK1, PGAM2, PIEZO2, PLCXD3, PNMA8A, PRSS37, PSG2, RUBCN, SLC47A1, TMEFF2, TNNI2, TSPY1, TTC23, ZNF707
Column: 170289.f1.pdf-596-NCRNA00260

Genes (45): ACSL6, ADH1C, ADIPOQ, AGT, AQP8, ASCL2, AXDND1, BMP8A, CA1, CA4, CCL20, CCL22, CDHR5, CEACAM7, CLCA4, CST1, CXCL1, CXCL3, CXCL8, DSG3, FABP4, GPR15LG, GUCA2A, GUCA2B, HCAR3, LBP, MAGEA3, MAGEA6, MMP1, MMP3, MS4A12, MUC12, MXD1, MYH11, NOX1, NXPE4, PCK1, PLIN1, PLIN4, RTL5, S100B, SAA1, SLC26A3, UGT2B17, ZG16
Column: 170289.f1.pdf-597-PEG3

Genes (46): ACE2, AREG, ARL14, ATP6V1C2, CAPN10, CDHR1, CDX2, CFTR, CLC, CLEC4G, CRIPTO, DDX17, DHRS9, DNASE1, DNASE1L3, EREG, FSTL5, G0S2, GNG4, GPA33, GPSM2, HSD11B2, IL11, IL1B, LGR5, MEP1A, NAT8, NOTUM, NXPE1, PCNX3, PI3, PKP1, PROK2, PROX1, RHOH, RNF43, SATB2, SELENBP1, SLC13A3, SLC6A20, SPAG1, SYNM, TNFSF11, TRIM31, TRPM6, UGT2B15
Column: 170289.f1.pdf-598-MMP10

Genes (47): ABCB11, ACSL5, ACVRL1, ADIRF, BCL2L15, BEST2, CD177, CFP, CLIC5, CST2, CST4, CYP4F3, ENPP3, FGGY, FUT4, GPAM, GRIK4, GTF2F2, HBEGF, HEPACAM, HR, HSPH1, IL1RAPL1, IL1RN, IL21R, IL24, IL33, KLF5, LCK, LRRC2, MIER3, MYB, MYOCD, NEGR1, NEK3, NR4A1, ODAM, PARM1, PHLDA1, PI15, PKP2, PRR15, RBM33, SCML1, SKP2, SLC26A2, ZFP36L2
Column: 170289.f1.pdf-599-DDX3X

Genes (44): ADTRP, ARHGEF2, BMP2, CA2, CA4, CCDC93, CLK1, COL1A1, CSNK1A1, DCAF16, DGAT2, DGKH, EIF3B, ELOVL6, EML4, FAR2, FCGBP, FOXP2, FRMD3, GSR, GUCA2A, HLA-C, HMGCR, ITLN1, JCHAIN, KLF7, MPHOSPH8, MS4A12, NNMT, NRBP2, NSFL1C, NTN3, PDE4B, PIGR, PNISR, PRELID3B, SERINC5, SPARCL1, SPINK4, STAMBPL1, TENT5C, UCHL3, USP34, VMP1
Column: 170289.f1.pdf-600-MCOLN2

Genes (44): AKAP8L, ASXL1, C11orf58, CCNL1, CFLAR, CHD2, DEPP1, ECPAS, FNBP4, FYRD1, GART, GLUD1, GTF3A, GUCA2A, IFNGR1, KHDC4, KRT23, MBNL2, MEGF6, PCF11, PHKB, PIAS1, PICALM, RBM39, RNF115, SLC22A3, SLC26A3, SMURF2, SNAPC3, SPP1, SYK, THBS2, U2AF1, UBC, VPS13C, XPO1, YAP1, ZBTB20, ZFAND6, ZMYND8, ZNF207, ZNF638, ZNF785, ZNF83
Column: 170289.f1.pdf-601-FOXJ3

Genes (48): AMACR, AMT, AXIN2, CAMKK2, CBX3, CCDC59, CHRM3, DHRS12, DST, ENO1, EPPK1, GINS2, GOLT1B, KCNE3, KIF11, KIF15, LONP1, LPAR1, MBTD1, MGLL, MTA2, MTERF3, MUC20, NUCB2, NUDT7, NUP107, NUP205, NUP85, OIP5, PLAGL2, PROSER2, RAP2A, RBM28, RFC5, RIPK2, RUVBL1, RUVBL2, SEMA5A, SET, SHROOM4, SLC25A32, SMCHD1, SPIRE2, STT3A, SYNJ2, TIMELESS, TOB1, TXNDC9
Column: 170289.f1.pdf-602-MYH11

Genes (49): AHCY, BMAL2, BOP1, CAD, CBFB, CCL4, CCNA2, CDC25B, CDC42EP1, CDC6, CSE1L, EIF5A, FANCG, FANCL, FEN1, FUT8, GBP1, GTF2IRD1, GZMB, HILPDA, HS2ST1, ICAM1, INTS13, JAG2, KCNRG, KIF20A, KIF2C, LGR5, LMNB2, MCM7, MICB, MRPS17, NFE2L3, NOP56, NUP37, OAS3, PITX1, POLR1D, PSAT1, PSMG1, RAB15, RFC3, RPL22L1, SORD, TEAD4, UBE2L6, VARS1, WDR43, ZWILCH
Column: 170289.f1.pdf-603-NCAPG2

Genes (49): ASPHD2, CBX3, CCDC59, CEP55, CXCL1, CXCL10, CXCL3, CXCL9, DST, ECT2, F12, FOXM1, GINS1, GOLT1B, GUCA2A, HNRNPL, IFITM1, KIF11, KIF15, KIF4A, LONP1, LPAR1, MCM4, MGLL, MIF, MMP12, MTA2, MTERF3, MYH11, NUP107, NUP205, NUTF2, OIP5, PBK, PMAIP1, RIPK2, RUVBL1, SET, SHMT2, SLC26A3, SLC7A5, SOD2, SPP1, SRSF6, STAT1, TACSTD2, TIMELESS, TMEM97, TRIP13
Column: 170289.f1.pdf-604-NT5DC2

Genes (49): AHCY, BMAL2, BOP1, CAD, CBFB, CCL4, CCNA2, CDC25B, CDC42EP1, CDC6, CSE1L, ENO1, EPPK1, FANCG, FANCL, FUT8, GBP1, GINS2, GTF2IRD1, GZMB, HS2ST1, ICAM1, INTS13, JAG2, KIF20A, KIF2C, MCM7, MICB, MRPS17, NCAPG2, NFE2L3, NOP56, NUP37, NUP85, OAS3, PITX1, POLR1D, PSAT1, PSMG1, RAB15, RBM28, RFC5, RUVBL2, SLC25A32, SORD, UBE2L6, VARS1, WDR43, ZWILCH
Column: 170289.f1.pdf-605-STT3A

Genes (48): AFF4, CEP55, COA1, COL3A1, CXCL1, CXCL10, CXCL3, CXCL9, DNAJC7, ECT2, EIF5A, F12, FEN1, FOXM1, GINS1, GSPT1, HNRNPL, IFITM1, JMJD1C, KIF4A, LGR5, LMNB2, MCM4, MIF, MMP12, NT5DC2, NUTF2, OGA, PBK, PELI1, PLD1, PMAIP1, RFC3, RNF213, SHMT2, SLC7A5, SOD2, SPP1, SRSF6, STAT1, TACSTD2, TEAD4, TMEM43, TMEM97, TRAPPC10, TRIP13, VPS13C, ZNF638
Column: 170289.f1.pdf-606-C7orf68

Genes (47): ADGRF1, ALDH1A3, ANTXR1, ARHGAP29, BCL2L1, CALD1, CD55, CERS6, COPA, COPG1, DKK1, DSE, ENAH, ERBB2, FMNL2, GLUL, GNAI1, GTF2I, GTSF1, HBE1, HLTF, HSF1, LPP, MAGEA2, MAGEA3, MAGEB2, MET, NECTIN3, NFS1, NPW, PCDH7, PDE4B, PDP1, PIK3C2A, PLA2G4A, PRPF6, RDX, REPIN1, SCG2, SELENOM, SH3D19, ST6GAL1, SUPT16H, TCEAL9, TMEM200A, TUBA1A, WNT16
Column: 170289.f1.pdf-607-RUFY2

Genes (47): ANXA10, B3GALNT1, BDNF, C9orf72, CFD, CFL2, CIBAR1, COL12A1, CSAG2, EPB41L2, ERICH5, F2RL1, FAM171B, FERMT2, GABBR1, GPAT2, IFITM3, INPP5D, ITPRID2, KLHL13, LAPTM4B, MAGEA12, MEF2C, MFAP2, MT1X, MT2A, NFIC, NME4, NR3C1, OGFRL1, PALLD, PPP1R9A, RAB12, RBM24, RRAGD, RUNDC3B, SERPINB9, SFTPB, SIX4, SMAD4, SMARCA1, SPIRE1, SYTL3, TBC1D9, TIMP2, UBE2E2, ZNF385B
Column: 170289.f1.pdf-608-PHLDB2

Genes (47): ABCB1, ACVR2B, AP1S3, AP3S1, ARAP2, ASPHD1, BEND6, CADM1, CCNG2, CLDND1, COL6A2, CRTAM, CUEDC2, DMKN, DPYD, EMP3, EZR, FYCO1, FZD3, GDA, GPC1, KLC3, LATS2, LTBP3, MAP1B, MID1, MLF1, MXRA7, MYL9, NAV3, NCS1, NEO1, PCDHA1, PCP4, PITPNC1, PPP3CA, RHBDL2, RHOF, RHOQ, RNF141, RSAD2, SFTPC, SMURF2, SOHLH2, TMEM47, TWSG1, ZC2HC1A
Column: 170289.f1.pdf-609-UGT8

Genes (49): ACSM3, ACTR3B, ALCAM, APBB2, ARHGAP18, BTBD3, CCN2, CDC50B, CEP44, CHURC1, CIRBP, COL18A1, CYB5B, CYB5R2, DHX30, EFR3A, ETS1, FAT1, FHIP2A, FOXQ1, FRYL, FXR1, GDI1, GLG1, HECTD2, IL1RAP, IRX3, MAGEA1, MAP3K7, MAP4, NEIL3, NIPSNAP1, PDLIM5, PGM2, PRKAR1A, RAB18, RHOBTB3, RNGTT, SCG5, SERPINA1, SLC38A2, SMN1, SNX25, SOCS5, SPATC1L, SRPX, TMEM33, USP33, ZDHHC17
Column: 170289.f1.pdf-610-TAB2

Genes (48): ADGRA3, ANAPC4, CASK, CD163L1, CDC42SE2, CHCHD7, DCAF16, DHX15, EPHB3, GNPDA2, GPHRA, GPR160, HBS1L, HNRNPH1, KLF11, KLK6, KRTAP4-1, LAMA1, LMAN2, MACF1, MATCAP2, MCU, MIGA2, MKKS, MRPS31, MTMR6, NCBP1, PAH, PDIA4, PDIA6, PDS5A, PI4K2B, PKNOX1, PTBP3, RFC1, SBF1, SMU1, ST7, SURF4, TBC1D19, TDRKH, TIAL1, TMSB4X, TOLLIP, UGDH, UST, VDAC1, ZCCHC4
Column: 170289.f1.pdf-611-ARMCX4

Genes (46): ANKRD22, ARGLU1, CD68, CTSH, ECH1, GALK2, GFPT1, HOXC5, HSDL2, IFNGR1, IFT88, LCORL, LIAS, LNX2, MAP7, MCF2L, MIPEP, MRPS10, N4BP2, NAXD, PDGFC, RAB5IF, RALGAPA2, RASSF5, RBPJ, RNF6, S100A5, SEC16B, SEL1L3, SEPSECS, SERPINB1, SIGLEC15, SLC12A7, SMARCA2, SMIM14, SMIM20, STAMBPL1, STIM2, TBPL1, TJP2, TNS4, TPP2, TSEN15, TXNDC9, UBAC2, UBE2K
Column: 170289.f1.pdf-612-TAF13

Genes (46): A1CF, ABHD2, ADAMTS17, AMACR, ANKS4B, ANP32E, APOL6, BRD3OS, CACNA2D4, DNAJC3, DPEP1, ECM1, EDAR, EDEM1, EPB41L4B, EPHA4, EPHB2, FUT6, GMDS, GPR39, HSPA12A, IGF1R, IRF8, LPCAT1, MAD1L1, MAST4, MECOM, MED20, MSH3, NF1, PDK3, PERP, PKP1, PLIN2, PRXL2A, SAYSD1, SDC1, SH3PXD2A, SPATA13, TAF8, TCF7, TMEM62, TNFRSF19, TNFRSF1B, TST, ZNF260
Column: 170289.f1.pdf-613-ARHGAP26

Genes (44): ASCL2, BCL2L15, CALB1, CCR1, CCR6, CD24, CHST11, COXFA4L3, CTSS, CXCR3, DDC, EPSTI1, FCGRT, GAS2, GCNT3, GIMAP2, GIPC2, GNG2, GSTT1, HCN1, HGD, LGR5, OXGR1, PIP5K1B, POF1B, PROX1, PSMB8, PTGR1, RARRES1, RASEF, SCCPDH, SCML4, SLC35D3, SLC7A7, SORBS1, SORBS2, SPAG16, SPRR3, TFF3, TMPRSS2, TNFSF10, UGT1A8, ZNF703, ZNF750
Column: 170289.f1.pdf-614-ACOT1

Genes (45): ABHD12B, AGGF1, AGR2, AKR1C1, AKR1C2, ASB4, AZGP1, C9orf152, CARD16, CASP1, CHGB, CHST11, CLRN3, DAB2, EMID1, FAM3B, GCG, GPX2, HKDC1, KCNE3, KRT6B, LCK, LGALS4, LYZ, MAGEA3, MAGEA6, MANSC1, MKX, OTOP2, PDZK1, PGBD5, PLA2G2A, PLAC8, POPDC3, PRF1, QNG1, SLC2A3, TGFA, TMIGD1, TOR1AIP2, TOX3, TSPAN8, UGT1A1, UGT1A6, VIL1
Column: 170289.f1.pdf-615-EIF1AY

Genes (46): AMPD1, CA4, CCR7, CLCA4, CLDN23, CLEC3B, CLU, CPE, CPM, CRYBA2, CRYBG2, CXCL12, EML1, EPHA7, ESPN, FHOD3, GLDN, GNAO1, HAND1, HLA-C, INSL5, ITPR2, JCHAIN, LIN9, MARK1, MMRN1, MYO5A, NAV2, OR51E2, OSBPL6, PCP4, PIGZ, PLN, RNF217, SCN7A, SLC16A14, SLC17A4, TACR2, TAF9B, TM4SF1, TRPM6, TTR, USP24, VWCE, ZFYVE28, ZG16
Column: 170289.f1.pdf-616-DPYSL3

Genes (42): ADH1A, ADRA2C, ANKRD18A, ANXA1, APBB2, CA12, CD177, CDHR5, CHN1, CILP, CLEC2D, CNR1, COMMD1, CWH43, EDN3, F13A1, FMN2, FOLR1, FOSL1, GNAL, HSD11B2, KIF5C, LYVE1, MUC4, MYL9, NLGN3, NNAT, PDZRN4, PLG, POPDC2, RASL10A, RBFOX3, RBPMS2, RECK, REP15, RIMS3, RNF112, RTN1, SDCBP2, SEMA3D, SMIM14, YPEL1
Column: 170289.f1.pdf-617-PYGM

Genes (41): ABLIM2, ADCY5, ANO5, AP1S3, C19orf33, CES2, DIXDC1, DMD, DNAH14, DUSP5, DZIP1L, FASTKD4, FGFR1, FRMD4A, FRZB, FXYD3, GCLM, GFI1, GGT7, H2BC12L, HIGD1A, KDM4C, MAOB, MT1HL1, NCEH1, NEO1, NTN1, NXPE4, PI16, PLCD3, RCAN2, SCG2, SPARCL1, SPINK5, TAMALIN, TLCD5, TNS1, TSPAN1, TTLL7, TUBB2A, TXNRD1
Column: 170289.f1.pdf-618-CDH19

Genes (44): AKAP12, ALPI, BEX1, CAP2, CEP112, CFL2, COXFA4L3, DPP6, DSC2, ECRG4, FAM151A, GADD45A, GHR, GLUD1, H2BC9, HOXB4, HSD17B2, INSM1, IQGAP2, KDM5D, LARP6, LEFTY1, MEP1A, MPP2, NEU4, NFKBIB, P2RY14, PLA2G10, PPP1R14A, PTK7, RASSF8, ROR1, SCG3, SLC22A23, SLC4A3, SLC4A8, SOSTDC1, SRCIN1, SVIL, TCP11L2, TEP1, TEX11, TNFRSF19, ZBTB10
Column: 170289.f1.pdf-619-hCG_1776259

Genes (46): ABCC6, ACBD7, ADH1C, ARL4D, B3GALT5, CACNB2, CBX7, CCDC68, CD47, CDKL2, DCN, EPHA10, EYA2, FAM234B, FXYD1, FYRD1, GDA, GJB3, GPA33, GPR143, GPT, IER3, IL11RA, INA, KRT19, LILRB5, METTL2A, MMP28, MTSS1, NBEA, NR5A2, NSMAF, PRKG2, RFX6, RHBDL2, RIMBP3, SCN8A, SERPINB9, SLC7A2, TECTA, TIPARP, TNFRSF17, USP2, ZBTB16, ZNF396, ZNF559
Column: 170289.f1.pdf-620-TACC1

Genes (44): ACRBP, ANO9, ATP8B1, CCDC18, CNNM4, DNAH14, DPT, DSCAML1, FAM162A, FAM167A, FAXDC2, FBLN1, FKBP4, FOXF1, GPRASP2, GPRC5A, HIGD1A, HLA-DQB1, IER5, IFRD1, KLRB1, MAFF, MELTF, MLXIPL, MPC1, NQO1, PDE4D, PDLIM3, PFKFB1, PIGR, POLN, PTGER4, RAB27A, RFESD, RHOF, SCNN1A, SIDT1, SLC44A4, SMAD3, SNX10, TMEM220, TST, TXNIP, ZNF503
Column: 170289.f1.pdf-621-CTSG

Genes (47): ACACB, AKAP19, CALCOCO2, CALHM2, CBLN2, CDKN2B, CFAP70, CLDN7, CPA3, CYP4F12, DCLK1, DEFB1, DHRS11, DMTN, ENTREP1, F2, FAM3D, FAXC, GAGE12F, GPX3, HELZ2, HRK, IFFO2, JDP2, KRT14, MAML2, MR1, MT1E, MUSTN1, MYO1A, PCSK5, PHLPP2, PLPP1, RND3, SERTAD2, SHROOM2, SMPD3, ST6GALNAC6, STX6, TMEM45B, TMEM54, TSPAN7, TUBB2B, VILL, VSTM2A, ZNF165, ZNF575
Column: 170289.f1.pdf-622-NEUROD1

Genes (42): ABCC8, AFF3, BFSP1, C16orf89, CASD1, CCL14, CD59, CEP70, CHORDC1, CHST5, CLDN4, CLYBL, DISP2, EHD1, GABPB1, GIPC1, GOLM1, H2AC7, H2BC12, H2BC5, JHY, KIAA1586, KIT, LRRC1, MT4, MYL6, NAIP, PBRM1, PDE5A, PGBD1, PPARGC1A, PPL, PXDN, RAD51C, SATB2, SYNE3, TBCEL, TESMIN, TMEM98, TPK1, TUB, UTRN
Column: 170289.f1.pdf-623-ERRFI1

Genes (41): ACADS, AOC3, ATL1, BKGD, CGN, CNGA3, CYP20A1, DIPK1A, DPH3, EIF3F, FLNC, FMO4, GSTM3, H4C4, HSD17B6, IL17RB, ITM2A, KIAA0513, KLB, MTHFSD, NANS, NUB1, ORMDL2, PDGFRA, PIP5K1B, PROM2, PSMC4, PSMD12, PXMP2, RALA, SERINC2, SMG7, SQSTM1, SSBP2, STAP2, SYNJ2BP, TACC2, TDP2, TEF, TMOD3, ZNF33A
Column: 170289.f1.pdf-624-CTNND2

Genes (43): ABTB2, AKAP9, ANK3, ANO7, ARHGAP44, C11orf65, C16orf46, CAMK2D, CDV3, CEP128, CEP19, CHMP2B, ESCO1, ESF1, FBLN5, GNA11, GNAI1, GPLD1, GPR132, HIPK2, ILDR2, KRT8, LMNA, LRRC27, LTBP4, MAMLD1, MTCL1, MYH10, PARD6B, PHLDA2, PLIN1, PSMA7, SFN, SLC36A1, SNX5, SPATA6, STIP1, STX8, SUGT1, WSCD1, WWC2, XRRA1, YRDC
Column: 170289.f1.pdf-625-TBXAS1

Genes (46): ADARB1, AMOTL2, ARMCX3, ARRDC4, ATP2A1, BARX2, BTN2A2, CAPN5, CDKL1, CEP95, EHD4, ELP5, FASTKD1, FBXW2, FOXN3, GLIPR2, H4C3, IL6ST, KYAT1, MCPH1, PALD1, PCSK6, PLCD1, POLR2E, PPP1R12C, PSMD8, RASSF6, RBM24, RILP, RIOK3, SCRN2, SCUBE2, SERPINA3, SFRP4, SH3BGRL2, SPAG9, SSR1, STOX2, TICAM1, TMEM35A, TNFAIP1, TNRC6C, TRPM4, TUBA1A, VPS4B, ZNF23
Column: 170289.f1.pdf-626-RSPO2

Genes (45): ABHD8, ADORA2A, ALDH7A1, BCAR1, BHLHE41, CFAP410, COX20, CRNKL1, DMXL1, EIF4E3, ENTPD3, EYA4, FAIM, FRYL, GNAQ, GPD2, HSD17B1, IFNAR2, IL17RD, INTS2, JUP, LGALS3, MAL, MEF2C, MYLK, MYO10, NEK1, PSPH, RAP2B, RCBTB2, RHOB, RHOBTB3, SBDS, SH2B3, SLC1A7, SLC25A34, SNRPA1, ST7L, TBC1D8, TCF21, TCP11L1, TINCR, TLE5, TNFSF9, ULK4
Column: 170289.f1.pdf-627-M6PRBP1

Genes (48): ALDH5A1, APOBEC3C, ARHGAP20, ATP6V1C1, BLMH, BLVRA, CALM1, CAMK2N1, CARS2, CNNM2, CPEB3, CYSTM1, EPB41L5, ERCC6, F2RL1, FANCB, FNDC3A, FNIP2, GLRX3, GPD1L, GPER1, GSTM2, HMGB3, HOXC6, HSPA4, HUS1, IQSEC1, LARP4, MAGED2, MAL2, MOSPD1, MSI1, MXD1, NME7, OSBPL1A, PHF6, PINK1, PRRT1, PSMB7, PTK6, PTPN21, RIOK1, SHTN1, TTC7B, WRAP53, YBEY, ZCCHC10, ZNF219
Column: 170289.f1.pdf-628-MACF1

Genes (39): ACOT7, ARL5B, ATM, ATP6V1E1, BMP2K, CARM1, CDC42SE2, CENPC, CIPC, CRY2, DNAL1, ELOC, FAS, GBP2, ILF3, JUN, KRT18, MALT1, MAP1LC3B, MARVELD3, MRPS10, MYO1C, NXT2, PFAS, PLXNA2, POLA1, PROSER2, PSMB3, PTS, SERTAD1, SHROOM3, SLC25A25, SPPL2A, TOM1L2, TRPV1, TTC5, USP36, VAMP8, ZNF362
Column: 170289.f1.pdf-629-LOC653391

Genes (46): ACOT9, ACVR2B, AGPAT5, ARRB1, BCLAF1, CADM3, CD58, CLTB, CPT2, DNAJA1, DUS3L, EFCAB7, EPB41L3, GDPD2, GRHPR, H4C2, HEATR6, INPP5A, JPT1, LARGE1, LTB4R, MAGI2, MRPS18C, MXI1, NKX2-3, NRAS, PAG1, PCCA, PMFBP1, POLD4, PRDM11, REEP5, RIOK2, S100A10, SNRPB2, SQOR, STK17A, STRADA, SUPT4H1, SVOP, SYTL4, TMEM67, TSPAN3, YJEFN3, ZFAND5, ZNF101
Column: 170289.f1.pdf-630-TDRD10

Genes (44): ARMCX5, BCL10, C5orf46, CCDC59, CCT2, CDC123, CDT1, COL5A1, COPG1, CTNND1, CTSD, DACH1, ECSCR, EVA1A, GOLT1B, GRAMD1A, HDAC2, HERPUD1, HIBADH, IBSP, IRF6, KDELR3, KIF11, KIF15, LGALS8, LONP1, MED30, MLKL, MTA2, MTERF3, NCOA7, NSG2, NUP107, PCSK1N, POC1B, PRPF6, PRR16, PSMF1, PYCR1, RUNX1, SH3BGRL3, SOWAHC, TG, ZNF703
Column: 170289.f1.pdf-631-MSI2

Genes (48): AGO2, BMS1, C11orf71, CDH24, DCUN1D4, DKK4, DLG1, DPH2, DTX4, ENO1, FA2H, FOSL2, FOXO1, G0S2, GAPDH, GP9, GPATCH2L, KLHL35, LOXL2, MALSU1, MB, MGAM, NME1-NME2, NUP205, OIP5, OSBPL3, PITPNM3, PPRC1, PRKCI, PSMB9, RCAN3, RHBDF2, SDC2, SEMA4B, SET, SHE, SMOX, SNAP25, SPICE1, SPOCK1, SQLE, SSX1, STAT6, STT3A, TEX10, TIMELESS, YAE1, ZDHHC6
Column: 170289.f1.pdf-632-ANTXR1

Genes (47): ANKRD28, C1orf116, C6orf118, CBX2, CCL4, CCNO, CKAP5, CLEC5A, COL7A1, CPEB2, DCP1A, EFNA5, EPPK1, FANCG, FANCL, FLNB, GINS2, GPR161, GSPT1, GSTO1, IL24, INTS12, KAT2A, MTHFD1, NCAPG2, NHSL3, NUP85, OAS3, PACC1, PAQR4, PRKACB, PTK2, RBM28, RDH13, RFC5, RPL28, SCAF4, SFTA2, SHISA5, SLC25A24, SLC25A32, SNRPE, THY1, TNIP1, TP53I11, TUBA4A, XPO1
Column: 170289.f1.pdf-633-KIAA0907

Genes (44): A4GALT, ACSS1, ALG5, BCKDHB, CAPN10, CCND2, CD1A, CHD9, CTSC, CTSK, DIAPH1, EPHA1, FUT8, HM13, ID4, JAG2, KIF20A, LCOR, LPGAT1, LTA, NF1, NOL6, NUDCD1, NUP37, PITX1, PLS3, PLSCR4, POLR1D, PTPRK, RAB15, RBBP5, REV3L, RUBCNL, SERPINH1, SETD4, SH3PXD2A, SLC7A1, TM4SF18, TMBIM1, TNFRSF10A, VPS8, WDR33, WDR43, ZPR1
Column: 170289.f1.pdf-634-NBEAL2

Genes (41): ACER2, ADAM12, ARL8A, ATP2C1, BCL2L12, CCND1, CDC42EP1, CDH11, CFAP92, CMTM8, COL5A2, E2F3, ENPEP, FERMT1, GCA, GGCT, GOLM2, GRIN2D, GTF2IRD2, HS2ST1, INSIG2, ISL1, ITGA6, MMP14, MPZL1, MRPS17, MYB, NELFCD, NOP56, NPAS2, PIK3C2A, PTTG1, RACGAP1, SHC3, SLC41A2, SMAD3, SNRPF, TWIST1, UBD, WNT5A, ZWILCH
Column: 170289.f1.pdf-635-DDIT4

Genes (47): ADGRG1, ALPK3, ATP5F1C, AXL, CDC6, CENPN, CEP68, CIMIP2C, COL2A1, CYP2U1, DNAJB4, FANCA, FASN, FNDC3B, GNE, GNL3, GPR34, GYPC, H2AC25, IARS1, ICAM1, INTS13, ITGA4, KLK7, MARCKSL1, MCM7, MYL6B, NOL8, OLA1, PARPBP, PDXK, PKM, PSMG1, RALGAPA2, RPS27, SAMD13, SERINC2, SERPINE2, SLC5A1, TAF1D, TMEM158, TRAIP, TRUB1, UBE2L6, VARS1, ZFP36, ZNF529
Column: 170289.f1.pdf-636-DGAT2

Genes (46): ADAP1, BOP1, CCN4, CCNA2, CDK1, CDK13, CHCHD6, CSMD1, CXCL6, DNAAF11, E2F5, EIF5A, ESPL1, FAM89A, GBP1, GDF15, GNB1L, HNRNPL, KLK11, LGR5, LMNB2, METTL13, MFAP2, NPC1, NT5DC2, NUDT1, PAFAH1B3, PCDHA4, PLCB4, PROX1, QPCT, RAD23B, RAD54B, RALGAPA1, REPS1, RSPO3, SH3YL1, SKA3, SLC7A6, SPART, SULT1C2, SYCP3, TAMM41, TPD52L1, TRIQK, ZNF593
Column: 170289.f1.pdf-637-SMAD1

Genes (44): ALKAL1, ANKLE2, CDKN2A, CEP55, CTPS1, CTSE, CYP4X1, DDIAS, DKC1, DTL, EEF1E1, ETS2, FAM171B, FAM221A, GINS1, GREM1, HEG1, IL15RA, IL22RA1, KCTD1, KIF26B, KIF4A, LACTB2, LDAF1, MRGBP, MYEOV, NOP16, NPIPB3, NRARP, NUTF2, PLD1, PLXDC1, PTGFR, RNF183, ROM1, RPGRIP1L, SLC19A1, SOD2, SRPK2, STAT1, SULF1, TFF3, UTP14A, XK
Column: 170289.f1.pdf-638-CCT6A

Genes (44): AUNIP, CCDC28B, CENPP, CEP72, CKS2, CLDN2, CST1, CTHRC1, CTSO, DACH1, DIAPH3, DSG3, GALNT4, GPSM2, IGFL2, IMPDH1, JAM3, KCNH8, KPNA2, MCM4, MIA2, MIF, MKI67, NEBL, NOX4, OLFML1, OSMR, OTULINL, PBK, PLK1, PMEPA1, POLR1G, RAB36, RNASEH2A, SGCD, SLC5A6, TACSTD2, TMEM97, TSHZ3, UBE2S, USP18, VEGFA, ZCCHC7, ZNF521
Column: 170289.f1.pdf-639-GOLT1A

Genes (48): ADAMTS12, ADGRA2, AGT, ANLN, ATP11A, BCL2L14, BGN, BUB1, C5orf22, CCN2, CDCA5, CENPA, CRISPLD1, CRYZ, CXCL10, CXCL9, DLC1, DNAAF9, EMCN, FJX1, FLRT3, GPT2, HOMER1, KLK12, LHFPL6, MAD2L1, MDFI, MECOM, MET, MMP10, NREP, OXR1, PALMD, PKDCC, PLAAT5, PLSCR1, PMEPA1, PPARG, PRR7, RECQL4, RNASE4, RRM2, S100A14, SHANK3, SKA3, SLC29A1, ST3GAL4, UBE2C
Column: 170289.f1.pdf-640-EFNB1

Genes (45): APLN, APOL1, AZGP1, C1QC, CEACAM3, COL12A1, COL8A1, CXCL5, DPP4, EPHX4, FAR2, GASK1B, GUCY1B1, HTRA1, IGFBP7, LAMA4, LCN2, LGR4, MECOM, MEX3A, MRPL39, MS4A6A, MYBL2, MYOCD, NAA30, NICOL1, PITX2, PLAAT4, PTGS2, PTPRR, RGS16, RHOJ, RSPH1, S100P, SALL4, SGPP2, SLFN5, SRSF6, STXBP6, TCF4, TGM2, TMEM132A, TNFRSF11A, TNS4, TUBB3
Column: 170289.f1.pdf-641-RAET1L

Genes (46): ACKR1, AKR1B10, ATP1A2, BEST2, CALD1, CASQ2, CHGA, CLDN8, CNN1, CWH43, CXCL14, DES, FBLN1, FRMD3, GSR, HAND1, HLA-C, HOXD11, JPH2, KCNMA1, LMO3, LRRN2, MFAP5, MKKS, MUC2, NKX2-3, NKX3-2, NTN3, NXPE1, P2RY14, PDE5A, PLA2G10, PRKAR2B, PRPH, PSG4, RASL12, REG4, SELENBP1, SLC26A3, SLC4A4, SPEG, SSPN, ST6GALNAC1, SYNM, THBS4, WFDC1
Column: 170289.f1.pdf-642-NUDT5

Genes (44): AGR2, AGR3, ARHGAP1, CA12, CAPN9, CCL13, CHL1, COXFA4L3, CPA3, DACT3, DIO2, ELOVL6, FHL1, FOXF2, FRZB, GPA33, GREM1, HMGCR, HSD11B2, HSPA2, INSL5, KLF4, LMOD1, MATN2, MYO1A, NNAT, NR3C2, OGDH, OLFML2A, PGM5, PTGER2, SCARA5, SCNN1B, SERTAD4, SLCO2A1, SPON1, STON1, TMIGD1, TOX, TWSG1, VCL, VWF, WNT5A, ZFYVE1
Column: 170289.f1.pdf-643-GCG

Genes (44): AOC3, BMP2, C2, CALY, CD79A, CKLF, CSRP1, CTSG, DDR2, DIXDC1, EXOC5, HAPLN1, HERC1, HSPB3, ITIH5, LAMA1, LRCH2, MALL, MS4A8, NLGN4X, NSG1, NUDT6, OXCT1, PBK, PDE4D, PDZRN4, PLAT, POPDC1, PRRT2, PTCHD1, RGMA, RPRM, SCUBE2, SNAP23, SOX15, SYNC, TAGLN, TMEM54, TMIGD1, TPM1, TSPAN7, VWA5A, ZMIZ1, ZMYND11
Column: 170289.f1.pdf-644-BTNL3

Genes (44): ADAMTSL2, AKAP8L, ALDH4A1, ANGPTL4, ARHGEF2, AZGP1, CBS, CFHR1, CFI, CGNL1, CLK1, COL1A1, COX6C, CSNK1A1, CTSB, CYBA, CYP1B1, DCAF16, DGKH, EIF3B, EML4, FNBP4, FOXJ3, INHBE, KLF7, MPHOSPH8, MSLN, NRBP2, NSFL1C, OLR1, PLIN2, PNISR, RPL29, RPL38, SERINC5, TICAM1, TM4SF4, USP34, VMP1, VPS13C, WDR12, YAP1, ZNF207, ZNF83
Column: 170289.f1.pdf-645-CCDC93

Genes (46): ALDOB, APOE, AQP9, ASGR1, ASGR2, C11orf58, C3, C8A, CCNL1, CDH2, CFB, CHD2, CP, CPB2, F5, FMO3, FYRD1, GLUD1, GRINA, GTF3A, HABP2, HSD11B1, IFNGR1, KHDC4, PCF11, PICALM, RBM39, RBP4, RNF115, RPL35A, RPS15A, RPS17, SERF2, SERPINA5, SERPINF2, SLC13A5, SMURF2, SNAPC3, SULT2A1, SYK, THBS2, TXN, U2AF1, VNN1, ZNF638, ZNF785
Column: 170289.f1.pdf-646-C7orf54

Genes (49): AGXT, AHSG, ALB, AMBP, APCS, APOA1, APOA2, APOB, APOC1, APOC2, APOC3, APOH, ASXL1, C4BPA, C6, CFLAR, CYP2C8, CYP2E1, ECPAS, F2, FCN3, FGG, FGL1, GART, GC, HAMP, HPD, HPX, HRG, ITIH1, ITIH2, KNG1, LBP, MBNL2, MEGF6, ORM2, PIAS1, PLG, SAA1, SAA4, SERPINA3, SERPINC1, TF, TTR, VTN, XPO1, ZBTB20, ZFAND6, ZMYND8
Column: 170289.f1.pdf-647-C5

Genes (48): ASPM, ATAD2, AXIN2, BGN, BMP7, CELSR3, CKS2, CRIPTO, CTHRC1, CXCL3, CXCL8, CYB5B, EFNA3, EIF3B, FABP6, FGA, FGB, FNBP4, G2E3, GDF15, GINS1, HMMR, INHBA, KLK10, KNL1, LGR5, MMP7, MSX2, ORM1, PHKB, PRMT3, PSAT1, RGS5, SAPCD2, SLC22A3, SLC39A10, SLC6A6, SP5, SPP1, SULF1, SULT2B1, THBS2, TPR, TWNK, WDR72, WNT2, XPOT, YAP1
Column: 170289.f1.pdf-648-UBC

Genes (49): B3GLCT, BUB1, C2, CCDC86, CCL4L1, CDC6, CEP55, CGREF1, COL3A1, COL5A2, COL8A1, COMP, CST1, CTSK, CXCL1, DCAF13, DDIT4, E2F5, FANCI, GALNT6, GCLM, GUCY1A1, H2AC25, IFITM2, IPO5, LY6E, MCM8, MET, MYH10, NEBL, PLAAT3, PLEKHG4, POLR1C, POLR1D, PROSER1, PRR7, PTP4A3, RAET1L, RELL2, SERPINE2, SKA3, SORD, TGS1, THY1, TPD52L1, TRIP13, URGCP, VSNL1, ZNF703
Column: 170289.f1.pdf-649-PDCD2L

Genes (47): ADGRG1, AGO2, ALG11, AMIGO2, ASPN, ATP11A, BLCAP, CAD, CCND1, CDCA5, CLIC3, CSPP1, DARS2, DPEP1, FAP, FJX1, GPSM2, IFI6, KIF5B, LRP8, LUM, MTERF3, MTHFD1L, NOP56, NOX4, OLR1, PAFAH1B3, PCSK9, PDZK1IP1, PLS3, PTK7, RAD54B, RBM4, RGS16, RPL35A, RSF1, SLC29A1, SLC7A6, SRPX2, TEX30, TMEM132A, TMEM63A, TNFRSF11B, TNS4, UBE2V1, VEGFA, WDR5
Column: 170289.f1.pdf-650-NUPL1

Genes (48): ACTR3B, CALU, CBFB, CBX8, CDC16, CDC25B, CELSR1, COMT, DCUN1D5, DUSP14, ETS2, EVPL, EXOSC4, EXOSC8, GPR160, HTRA1, IGFBP7, IL1RN, IMPDH1, IRAK2, IRF2BP2, KCNN4, LIMK1, MAFG, MORC4, NOC2L, NOL8, NOP58, OLFML2B, PACC1, PFDN4, PLAU, PLXNA1, POFUT1, PRRX1, RAI14, RIPK2, RUNX1, S100A11, SAPCD1, SINHCAF, SNX10, SRSF3, TCFL5, TPX2, TTC17, TTI1, ZNF830
Column: 170289.f1.pdf-651-PCID2

Genes (45): ABHD3, ACAT1, ATG4A, BCAR3, BCL2L1, CALM1, CASD1, CD34, CERS4, CHCHD10, CLDN18, CMAS, CNIH4, CPT1B, ECH1, ECHDC2, EEF1E1, FOXM1, FXYD1, GIPC1, GNL3, HIBCH, HM13, ILDR1, IMPA2, KRT8, LDHA, LRRFIP2, MAN2C1, MIF, MPC1, MTUS1, NPM1, NUFIP1, NUP107, P2RX1, POLR2B, PPARGC1A, RBCK1, S100A14, SGK2, SHPK, STC1, STK3, UGP2
Column: 170289.f1.pdf-652-SNHG1

Genes (44): ANO10, ANTXR2, ATP1B2, C6orf136, CASZ1, CD27, CDC50B, CDS1, DGLUCY, DMAC2L, FAM107A, FAM107B, FAM149A, FKBP5, FLNB, FZD5, GALM, GBA2, GLCCI1, GLOD5, ITGAL, L3MBTL4, LIMA1, MADCAM1, MAP7D3, MARVELD3, MRPL35, MYO1D, NECTIN3, NHERF1, P2RX4, PCDHA6, PEX26, PGAP4, PIGR, PLD1, SEMA6D, SHD, SLC25A20, SPIB, STAP2, TFG, TNFSF10, UQCRC1
Column: 170289.f1.pdf-653-PDSS2

Genes (43): ACOX1, ADCY6, ALDH6A1, AP5Z1, APPL2, BAIAP2L2, CLMN, CNNM4, D2HGDH, EIF4E3, ELOVL6, FA2H, FAM47E, FOXD2, GLIPR2, GLTP, GNA11, GOLM1, IDH3A, KBTBD11, LETM1, LRRC75A, MTM1, PAFAH2, PCSK7, PGM1, PLCD3, PTP4A1, RMDN2, RUNDC3B, SAMD13, SELENOP, SHROOM3, SLC35D1, SLC39A13, SLC44A1, SPPL2A, SVEP1, SVIL, TDP2, TPK1, USP22, VPS13D
Column: 170289.f1.pdf-654-PRDX6

Genes (47): A1CF, AGFG2, BEST2, C2orf72, CCL15, CLDN23, CLDN7, CMBL, DSC2, ECI2, ETFDH, FMO5, FOXA1, GGA2, HADH, HLA-C, HNRNPH1, KRT20, KRT24, LPAR1, MIER3, MMP28, MYOT, NR5A2, PER1, PGCKA1, PLXNA2, PPID, PPP1R14D, PPP2R3A, PRKACB, RAP1GAP, RBM47, RETSAT, RHOF, SGK1, SGSM3, SLC1A7, SLC39A5, SLC41A2, SRI, SRPX, SULT1A3, TJP3, TLCD4, UGDH, USP2
Column: 170289.f1.pdf-655-ASAP3

Genes (48): ACADS, ACADVL, ADH6, AHCYL2, AKAP19, ARSF, CAMK2D, CFH, CKMT1A, DENND2A, DGKA, DPF3, EPHX2, ETHE1, EYA2, FABP1, FAM3D, IL10RA, ITPKA, KIF16B, KLF4, LARP4, LPCAT4, MGLL, MS4A8, MTR, NAAA, NAT2, NR3C2, OTC, PROM2, PTPRH, RDH5, RIPK3, SLC60A1, SLX1B, STMN2, SULT1A2, SULT1B1, SYNPO, TENT5C, TMEM171, TNKS2, TTC23, VILL, ZBTB7C, ZNF575, ZZEF1
Column: 170289.f1.pdf-656-PRKAR2B

Genes (44): ABCA8, ABCC3, ACAA2, APBA3, ARHGAP44, ARL14, CAPN9, CCL14, CCL23, CDKN2B, CES3, CFAP47, CFD, CWH43, DHRS11, DNALI1, DNASE1L3, FBLN1, GCNT2, GGT6, GREM2, HMCN2, IL1R2, ITM2C, LRRC19, LYVE1, MOGAT2, PCK1, PDK4, PLA2G10, PLCD1, PLCL2, RCAN2, SCIN, SCNN1A, SLCO2A1, SLIT3, SMPDL3A, ST6GALNAC1, ST6GALNAC6, TLN2, TMEM253, TMEM37, UGT2B15
Column: 170289.f1.pdf-657-HIGD1A

Genes (41): ABCG2, ADAMDEC1, ADH1A, ADTRP, AKR1B10, AQP8, BEST2, CA1, CA4, CFD, CHGA, CLCA1, CLCA4, CXCL12, DHRS9, DLGAP4, DNAI4, GUCA2A, GUCA2B, HMMR, HSD11B2, ITLN1, JAK1, MAMDC2, MAPK8, MARCKSL1, MS4A12, MT1H, MT1M, MUC2, PKIB, PYY, SCARA5, SCNN1B, SELENBP1, SEMA6A, SFRP1, SLC17A4, TEX11, TMIGD1, VIPR1
Column: 170289.f1.pdf-658-MUC5B

Genes (42): ABI3BP, B3GLCT, BEST4, BUB1, CCDC86, CDC6, CNTFR, COL1A1, DCAF13, E2F5, EPB41L3, FANCI, GPAT3, GPM6B, GPX3, GREM2, HTR4, KCNIP4, KIF20A, MAL, MATN2, MCM8, OGN, OTOP2, PCOLCE2, PDK4, PLAC9, PLCD1, PPM1H, PRPH, PTP4A3, RELL2, SKA3, SLC16A9, SLC1A5, SLC25A34, SLC5A6, SNTB1, UGT1A10, VIP, XKR4, XPOT
Column: 170289.f1.pdf-659-PI16

Genes (45): AKAP7, ALDH4A1, AMIGO2, BOP1, CBFB, CBX2, CCND1, CLIC3, CSPP1, DACH1, DARS2, DKC1, DTD1, FASN, FKBP4, FOXN2, FUCA1, HILPDA, IMPDH1, INO80B, IRAK2, JAG2, KIF5C, KPNA2, LGI1, MYC, NAAA, NKX2-3, NOL6, PAQR5, PDE9A, PHLPP2, PMP2, POLR1C, RPL35A, RUNX1, SLC7A1, SLC7A6, TCF21, TEX30, TMEM100, TMEM97, TNFRSF11B, TOP1MT, UBE2V1
Column: 170289.f1.pdf-660-TNFRSF10B

Paper: PMC4060771 (part 8 of 9)
